Paper: PMC6249203 (part 1 of 2)
Gene lists read by software from the paper's tables and supplementary files (Rummagene). Names were converted to human gene symbols, whatever the organism studied; row order is not kept.

Column: 41598_2018_35506_MOESM7_ESM.xlsx-CGC_20171121-Gene_Symbol
Caption: cancer gene census56 gene list; HPA, human protein atlas57 brain elevated gene set (File **S6**)  File S6
Genes (695): SMAD4 CDH17 NCOA4 MAML2 PRF1 KDR XPC SH2B3 LZTR1 COL3A1 TRD IL6ST NRG1 SPECC1 FKBP9 RPL22 GNAQ PPARG S100A7 LPP PIK3CA GRM3 SOX2 ERG TEC EBF1 NKX2-1 RPN1 MYC TSC1 ATIC BCL11A FLCN MDM2 ZNF429 CIC HNRNPA2B1 NFIB FOXR1 STAG1 GRIN2A VTI1A GATA3 ELF4 CYLD TCF12 ARID1B AFDN H4C9 GATA1 KRAS RNF213 ELN ZNF331 NUTM1 CRNKL1 FNBP1 ARAF PIERCE2 TP63 MAFB PDGFB MUC1 U2AF1 RSPO2 CARS1 AXIN1 IL2 LEF1 HOXA11 ERC1 TMPRSS2 PCM1 XPO1 JUN FOXO4 TENT5C DDX5 REL STAT5B AMER1 TRIP11 BAP1 LRP1B KDSR SDHC TOP1 PRDM2 NF2 FLT4 HEY1 PALB2 CRTC3 KDM5A IL21R NR4A3 H3-3B STIL NOTCH1 MSN BLM CCNB1IP1 BCLAF1 IGK BCORL1 NF1 PER1 CDK4 NCKIPSD CLP1 POU2AF1 PPFIBP1 TAF15 TPM3 MITF RGPD3 STK11 CAMTA1 MYOD1 FANCC PLAG1 PTPN13 FCGR2B KNL1 TERT ALDH2 FGFR3 USP6 BCL3 SDHA GNA11 HOXC11 PAFAH1B2 AFF3 RPL5 WNK2 ID3 ACVR1 PTEN NTRK3 DCC PTPRB CEP43 CHCHD7 ZNF384 LRIG3 RGS7 MUC4 IGL WAS EZH2 NRAS ATRX EP300 WIF1 ABL1 SS18L1 KLF6 PTK6 CNTRL ESR1 KTN1 CRLF2 CACNA1D ASPSCR1 NSD1 USP8 TNFRSF14 HNF1A HRAS APOBEC3B SNX29 SS18 ERCC2 FAM131B CCND3 PAX8 ARID2 BMPR1A FOXO1 CHD4 PBRM1 EIF3E FGFR2 TET2 IRS4 IGH CYP2C8 CDH10 EML4 KMT2D PPP6C AR ZRSR2 BARD1 FSTL3 RABEP1 MYCL CD79A BCL2L12 MB21D2 TFE3 BCL10 DROSHA KIF5B MYB CNOT3 P2RY8 SF3B1 ATR MAPK1 CLTCL1 CTNNA2 EED HERPUD1 SMO SDC4 CDKN1B TRIM24 PBX1 CANT1 IKZF1 FH GPC3 SSX1 SDHAF2 MLLT3 SSX2 MET PPM1D KLK2 GNAS ATF1 MLLT11 ELF3 PTPN6 HOXD13 CDKN2A FLT3 RBM15 NPM1 APC NFE2L2 THRAP3 RNF43 HIP1 WRN SMC1A RAC1 SMARCD1 PRDM1 LMO2 CDKN1A CSMD3 EGFR PCBP1 FLI1 NOTCH2 YWHAE EPAS1 RUNX1T1 ERCC3 CD79B CDK12 DGCR8 TRIM33 SMAD2 CSF3R ARHGEF12 AFF1 TAL1 DICER1 CBFA2T3 EIF4A2 PTPN11 TCEA1 BRIP1 TET1 FOXP1 SEPTIN5 CNBP MLLT1 MTOR PAX5 CBLC FBXW7 FEV POLE KAT7 NBEA FUS VHL PRCC TRB WT1 PRRX1 CBL ZBTB16 MYH9 NAB2 PRDM16 FEN1 JAK2 SPEN HSP90AB1 ETV5 CDK6 JAZF1 PAX7 AFF4 HMGA1 ETNK1 TNFRSF17 COX6C PAX3 SUZ12 CSF1R ETV1 IDH1 PICALM FANCG COL2A1 NUTM2A CD209 BCL9 LASP1 ZNF479 CCND2 HIF1A NFKBIE RAD21 PML ACKR3 GMPS DEK EXT2 ACSL6 AKT3 TNFAIP3 CLTC NFKB2 ISX SMARCE1 CHST11 FAT4 CDX2 NSD2 IL7R FAT1 PMS1 TFG SH3GL1 NUTM2B SEPTIN9 MSI2 MN1 CYSLTR2 PRKAR1A A1CF FHIT ERBB3 ACVR2A FANCD2 PIM1 KIT ABI1 IDH2 DCTN1 ARID1A ARNT CDKN2C PWWP2A BCOR ACSL3 CCR7 PDE4DIP NIN KDM6A RBM10 PATZ1 FUBP1 CHIC2 B2M FOXA1 GOPC ZEB1 CHD2 ERBB2 COL1A1 MAP2K1 FOXO3 ELL MPL DDX10 TSC2 RMI2 HLA-A MEN1 NTRK1 CEP89 ZMYM2 PREX2 RHOA NCOA2 EWSR1 NSD3 OMD BIRC6 AKT2 CCNE1 ATM KDM5C MAF FBLN2 ITGAV NUMA1 ZNF521 EZR RECQL4 LCP1 CNTNAP2 TFPT ARHGAP5 RAP1GDS1 DDX3X TBX3 ANK1 TPR KAT6B RET MECOM ZMYM3 HMGA2 POLQ LSM14A TAL2 JAK3 MYH11 MYO5A MLLT10 DDR2 QKI POT1 PLCG1 KIAA1549 EPS15 EPHA3 MDM4 KAT6A SRSF2 ITK DCAF12L2 TNC SMARCA4 SET EXT1 FAM47C CIITA SETD2 STAG2 WWTR1 SOCS1 TLX3 DNM2 ATP2B3 NBN FIP1L1 LIFR MRTFA TPM4 UBR5 ERCC5 DNMT3A FANCA NUP98 LMO1 CCNC CD274 FES BRCA2 KLF4 SLC45A3 GLI1 PTPRT SSX4 LARP4B SUFU MAP2K2 CBLB RHOH STRN EPHA7 LCK MLLT6 CCR4 ROBO2 CCND1 RARA FANCE CBFB NONO MAP3K13 MYD88 HOXD11 ALK CHEK2 SMAD3 GPHN SND1 ARHGAP26 CNBD1 CTNND1 CREB1 PDCD1LG2 NTHL1 FAM135B NCOR2 CREBBP SDHB PIK3CB BRAF BUB1B HOXA13 PHF6 BTK BCL7A SRGAP3 MUTYH HOXC13 NFATC2 ERBB4 CLIP1 MYCN CARD11 FBXO11 CD74 MUC16 SIRPA MLH1 BCR ERCC4 CTNNB1 CD28 BCL2 POLG SHTN1 SBDS TFRC FAS ZNRF3 CASP8 PPP2R1A MALT1 MAP3K1 LHFPL6 SYK ETV4 BRD3 DDB2 SDHD PABPC1 ELK4 STAT3 POU5F1 NDRG1 CEBPA IRF4 AXIN2 BRD4 MAP2K4 FANCF NCOR1 BCL9L ROS1 SFRP4 POLD1 FLNA TCF3 ETV6 SFPQ TRIM27 PTCH1 HLF DDX6 KEAP1 TFEB WDCP PIK3R1 DDIT3 ASXL2 BCL6 NCOA1 STAT6 TGFBR2 PRKACA MSH2 TRAF7 SGK1 BRCA1 FAT3 CDH1 CTNND2 PRKCB CXCR4 MED12 FGFR4 TRA CREB3L1 CALR ZFHX3 IKBKB FOXL2 TRRAP OLIG2 SRC CDC73 NUP214 AKT1 FCRL4 TSHR GAS7 KCNJ5 PMS2 CDH11 SMARCB1 VAV1 BMP5 RB1 TLX1 H3-3A SALL4 MSH6 PHOX2B MNX1 RALGDS SLC34A2 PSIP1 H3C2 SEPTIN6 CREB3L2 BTG1 RANBP2 DAXX ABL2 CTCF ECT2L EIF1AX PDGFRB SPOP MAX JAK1 KNSTRN RSPO3 SRSF3 PRPF40B PDGFRA RAF1 PTPRK ASXL1 TP53 MTCP1 LMNA GATA2 BIRC3 HOOK3 CUX1 FGFR1 RAD51B BCL11B NACA TCF7L2 LYL1 NT5C2 CCDC6 DNAJB1 RPL10 KMT2C ATP1A1 CUL3 TBL1XR1 HSP90AA1 TMEM127 GOLGA5 TCL1A SETBP1 ZCCHC8 PTPRC XPA AKAP9 KMT2A HOXA9 MLF1 CRTC1 RUNX1 SKI

Column: 41598_2018_35506_MOESM7_ESM.xlsx-HPA-1437elevatedbrain_20171122-Gene
Caption: cancer gene census56 gene list; HPA, human protein atlas57 brain elevated gene set (File **S6**)  File S6
Genes (1410): RNF175 TMEM132D SRCIN1 SLC6A15 NEXMIF JAKMIP1 DRP2 GLT1D1 PTPRT PSD DACH2 SMIM10L2A KCNIP2 INSM2 GLRB PRKCG GAL3ST3 PSRC1 CHRM1 OTUD7A NDRG4 EPHA4 GPR85 RAP1GAP CSMD3 OLFM3 SCN1A PDXP KCNC2 FEZF2 CTXN2 VSNL1 NRCAM SLC35F3 RCOR2 GSG1L SPHKAP NAP1L2 CSMD2 CADPS IGSF21 GRIN2B TCEAL2 TMEM151B MMP24 OSBPL6 DLG2 RPH3A GDA SYT1 CSRNP3 CACNA1B GALR1 PTPN5 ADORA1 LRRC4B ROM1 FNDC9 SRRM3 CHD5 AKAP5 NEUROD2 UNC5D RNF182 IL17D KCNJ3 SGIP1 CELSR3 SLITRK5 CNTNAP4 ATP8A2 PRKCZ SNCB SLC1A6 CRLF1 SCN2A SLC4A8 FAM169A MPP2 SYT16 CABP1 GLP1R YPEL4 TMEM151A HPCA CLDN11 ASCL1 TUBB3 GABRD GJC2 MYO16 EHD3 GRM7 GABRQ MAP3K10 SBK1 KIF3C TUBB2B ADAP1 HEY1 CLCN4 KIF3A PRMT8 KCNA4 MSANTD1 FAM131C NKAIN2 CX3CL1 DPP6 NTRK3 PABPC1L2A FGF14 TLCD3B ST8SIA3 SV2A MOBP FOXO6 TPH2 FAM216A GNG4 PNOC NNAT OLFM2 PNMA2 MAPK10 GDPD1 PRRG3 CABP7 PABPC1L2B SCRT1 HSPA12A SNX22 PRR7 TMEM240 GALNT8 BASP1 CELF5 NEUROD1 STXBP5L DYNC1I1 BEGAIN PNMA3 SMOC1 LRFN1 SPOCK2 CA14 FOXG1 ST6GAL2 SLC25A18 GPM6A PACC1 RHBDL3 NLGN1 ABAT LRTM2 PCSK1N SLC2A13 NRSN2 BAALC KCNE5 CAMK1G PCDHGB1 NFASC EFR3B REEP1 LSAMP NRIP3 MANEAL KISS1R FBLL1 DCC GFAP NTRK2 WSCD1 SYNGR3 STMN2 TTC9B FBXO2 GAREM2 NSG2 CPLX1 NICOL1 ELAVL3 SLC10A4 ANKRD24 ENC1 NDST3 GRID1 GPR61 NEFM IL1RAPL1 WDR7 UNC80 SV2C BHLHE22 NCAM2 DISP2 NWD2 UGT8 C1QL1 SHANK2 FAM171B SALL3 HTR2C DRD5 CBLN2 GABRB1 NELL1 DSCAM VXN CNIH3 ANK2 RBFOX1 ELMOD1 RAB26 PTPRZ1 TNFSF18 CSPG5 RGMA CLSTN3 FAM184B SPOCK1 PDYN PCSK2 SCRN1 VSTM2B SLITRK3 NWD1 PRKCE MAP6D1 EMX1 NRXN1 AIFM3 STXBP1 PCDHA5 NEFL PRLHR TMEM74 PCYT1B SNTG1 FSTL4 TMEM196 ADGRA1 PNMA5 HEPACAM LRRC4C ERC2 PCDH10 CPLX2 ZIC1 ELOVL4 CDH10 DGKG PHYHIPL LMO3 SPRED3 LGI1 NIM1K OMG KHDRBS3 GAP43 ADGRB2 RNFT2 RAB33A SPTBN2 GJD2 CAMK2B SV2B CDH12 SOBP DUSP8 ANKRD63 B4GALNT1 RANBP3L CLVS2 SYT7 PDE1B DGKB FA2H SHISA4 LHX5 VAX2 KCNF1 ACSL6 RGS20 CPNE6 KCNG3 CHRM4 VSTM2A SH2D5 POU6F2 DLL3 INSYN1 AGAP2 PCDHA6 KCNJ9 SOX2 KCNB1 PNMA8B NECAB2 TTYH1 NOG B4GAT1 ATP2B2 TMCC2 P2RX6 HTR5A DTNA PRKCB DOCK4 NCAM1 LRRTM1 FJX1 WASF1 STOX2 KCNJ10 KIRREL3 NYAP1 KIF5C BMERB1 CNIH2 RAB39A ADGRL1 DCLK1 TPBGL RGS8 MAGI2 SHISA9 MYRF TVP23A SLC30A3 LRRN3 TBR1 NLGN3 HAGHL CALHM1 ZIM2 CTNNA2 OPALIN HCN2 CHST8 KCNK4 NTNG2 PRR36 PHF24 GPRC5B GRIK1 CHRNA4 LRIT2 GRIN3A GPR52 MICU3 PTPRN EGR4 AP3B2 ADCY2 HPCAL4 SCG5 RND1 ZNF385D EPHB6 STUM HES6 RPRM TLL2 MED12L SLC8A2 ANOS1 TCEAL5 LY6H NKAIN1 PNMA8A KIF5A SYT4 SLC25A48 RASL10A CASTOR2 P2RY12 EPHA5 PGBD5 RASSF2 PPFIA3 PCDH8 KCTD4 ATCAY MAGED4B GOLGA7B NXPH1 ELAVL4 GABBR1 GDAP1 NPAS4 KIAA0513 EFNB3 RAB11FIP4 CCKBR HTR2A HES5 NMNAT2 SOX8 PTPRD NCAN ADARB2 SORCS3 ATOH7 LRRC55 NXPH2 RHPN1 MTCL3 CELF3 RORB BTBD8 ARHGEF4 CACNG3 GPR19 CLEC2L CNDP1 SLC9A6 FAM133A NPY2R KCND2 STMN4 CX3CR1 NKAIN4 DPP10 PCDH19 PODXL2 RGS11 TMEM130 SLC17A7 PPP2R2B KSR2 RUNDC3A ADAM11 HIPK4 PLPP4 GRIN2D KCNQ2 CARMIL3 ARNT2 HBQ1 AQP4 NALF1 EIF4E1B KCNS1 NKX2-2 SLC7A11 CCDC184 MMP17 BRINP3 HTR1A TMEM200C NTNG1 PALM ADD2 CACNA1A HCN1 COL9A3 ARPP21 MAPK8IP1 TUBB2A ALK SHC4 NAP1L5 C2CD4C RND2 ACSBG1 CDK5R2 RIMKLA GDF1 SH3GL2 GABRG2 OPRD1 SORCS1 SNAP91 HS6ST3 KALRN SATB2 C3orf80 INSYN2B FMNL2 RSPO2 DOK5 OLR1 OR2L13 CLSTN2 ZIC5 UCHL1 LRFN2 FGFBP3 LRRC3B MARCHF4 HRH3 TMEM145 PCDH9 ISLR2 ZCCHC18 OPRK1 UNC79 LMTK1 MGAT3 DPF1 ERMN WDR17 KCNK12 PPFIA2 BRINP2 SPTBN4 REEP2 TRIL MYH15 SFXN5 DBNDD1 GPR150 ANKRD13B SCAMP5 KCNIP3 IQSEC2 RAB3C SERPINI1 GRIK2 LRP4 CBLN4 SLC35F1 ARK2C KCNQ3 TTLL7 GPR75-ASB3 TMEM169 B3GAT1 FRMD5 SEC14L5 OTX1 FMN2 CACNG8 GRM4 CAMK4 FAM181A JAKMIP3 NUAK1 FAM107A TMEM144 TRIM2 PRKACB NLGN2 GRIK4 KCTD2 DPYSL4 KCNC1 PCDHGA3 MGAT5B CCDC177 AKAP6 TMEM170B GPR6 FAT3 GLRA3 NOL4 SYT5 HAP1 CRB2 NRXN3 RTN4RL1 CHRM3 CLIP2 RTP1 DOC2A SLC22A17 SYP MSI1 LYPD1 C10orf105 CCDC85A TMEM63C ADAM22 ADGRV1 PNMA6A MAS1 CAMK2N2 CRH GNG13 SCN8A MAP6 SCN2B CLEC19A FAM222A CAMKV CTXN1 PTPRR ASPHD1 RASGRF2 AGBL4 KCNH1 RNF157 PDZD4 GPRIN1 GABRA1 PEX5L CLVS1 SRSF12 TMEM35A RTN1 NCS1 SLC12A5 SCG3 CDH9 LAMP5 PNCK FLRT1 PCDHGA1 TMEM121B PDE2A SYT6 C1QL3 SMIM17 PCDHA11 PPFIA4 SEPTIN3 CDH7 HAPLN4 TMEM266 GABRB2 EDIL3 ATP1A2 ZNF365 C10orf90 B4GALNT4 SLC6A7 EXTL1 AJM1 ASTN1 SPSB4 DNAJC6 SMIM43 SGSM1 SYT11 ATRNL1 MEGF11 PALM2AKAP2 PRRT1 RGR CGREF1 DNAJC18 ANLN GAD2 FAIM2 MGAT4C SLC6A11 IL9 NMB CCK RAB39B HTR3B DRAXIN ADCYAP1R1 PRR18 MCHR2 BEX5 PTPRN2 SLITRK1 OR14I1 ATP2B3 OPN4 KCTD16 PCDHB9 SHTN1 IGDCC3 XKR7 GPR88 RFTN2 CEND1 GPR45 KCNA2 CHI3L1 TMPRSS5 RAB3B TMEM235 GRM3 LRRTM2 KCNJ4 FAM241B RHBDL1 HHIPL1 RASGEF1A PCDHGA7 GABRA4 FGF1 SNX32 GPR173 TTBK1 CNRIP1 NEUROD6 CYRIA ADGRL3 ASPHD2 CACNG4 SYBU ETV1 CARNS1 OLIG1 ETNPPL MRO SLC7A14 SPRN DSCAML1 ADGRB3 PCDHGA10 CAMK2A KCNH5 SYNPR PHACTR3 LRRTM4 SGTB SLC1A2 STX1B SOX10 S100B KNDC1 PCDHGC4 SCD5 KBTBD11 RESP18 RS1 SLC17A6 ENO2 GPR3 PLPPR4 CDH18 TNR PCDH11Y L1CAM CHL1 CAMKK1 NLGN4X C1QTNF4 PAK3 RLBP1 KCTD8 MATK BRINP1 CUX2 DGKI C1QL2 SCG2 CNTNAP5 NRXN2 SERP2 SEMA6B SHANK1 SLC25A22 PHACTR1 ACTL6B MRAP2 ATP6V1G2 NRN1 MAGEE2 SAMD14 ADCY1 KCNAB2 DCLK2 ABCA2 CHRM5 PHYHIP MMP16 MPPED1 SCHIP1 ZIC4 ASPNAT SMOX VGF CNR1 RGS7BP ADCYAP1 GAD1 GLRA2 FSCN1 ARFGEF3 TMEM278 KLHL25 LRRC24 MYRIP NPAS3 SLC6A17 APC YWHAH SLIT1 CADM2 TMEM198 B3GALT2 PCDHGC3 RAB6B AGT SOX11 STAC2 MCF2 NTM TAGLN3 DOK6 EPHB1 STH AMPH CAMK1D SNAP25 TMEM132A NEGR1 FAM171A2 LHX2 AJAP1 ERICH3 HEPN1 LRRN1 TMEM59L PLPPR5 CMTM5 ELAVL2 CALY KIAA1549L GALNT9 ZNF488 PRRT2 SYT2 PURG PLXNB3 HSD11B1L CPNE5 SHC3 PLEKHH1 SEZ6 LHFPL4 CALN1 NPY TRIM67 TPPP MAP7D2 B3GAT2 LRRTM3 FBXO41 APBB3 PCDHA7 RXFP1 GPR83 GABRA3 CHST10 NKX6-2 ELFN1 BEST3 EEF1A2 NPAS1 PIRT CELF4 KLRC2 SHD INSYN2A UNC13A KCNJ6 MKRN3 SAPCD2 FREM3 STMN3 ZNF804A CDH4 NOVA2 GALNT13 FRMPD4 PLP1 NGEF KIF21B MAG CTNND2 TENM2 TRPC5 CRACDL ZDHHC22 GSG1L2 KCNH3 APLNR ATP1B2 FAM167A CHRNB2 CNTN5 ATP1A3 KCNN3 NAPB MYT1L GALNT17 BSN PSD3 PCDHGB6 KIAA0319 CNTNAP1 CNTN3 GPR21 NOVA1 SEC61A2 TMIE GRIK3 GRIN2A DIPK1C DNER FSD1 LARP6 FBXL16 GPM6B ROBO2 KCNV1 HAPLN2 SLC45A1 SLC39A10 NIPA1 SEZ6L HMX1 PLPPR1 FRMPD3 LINGO1 LRRC7 CNTN2 DLG4 SH3TC2 BCAS1 SCRG1 APBA2 KCNA1 MEGF10 TMEM244 CACNA1E CACNG5 PROKR2 AMER2 GRIK5 ZMAT4 PANX2 MAPK4 ST8SIA5 JAKMIP2 POU3F4 DLGAP1 SLC5A11 TMEM178B GPR26 ZNF536 CRB1 VAX1 RFX4 SLC39A12 TSPAN5 CDH20 NRSN1 NTSR2 BAIAP3 SLC4A10 ADRA1B DLEU7 CDH22 ARHGDIG DKK3 BEND6 ARSF PADI2 SLC6A1 FAM81A UNC5A BRSK2 PAQR6 NDST4 MSANTD3-TMEFF1 SNPH KLK6 TMEM178A GNG3 LHFPL3 INA KCTD17 TSPAN7 TAFA2 MLC1 MAP1B GRM8 DRD1 KCNN1 CAP2 PCSK1 FXYD7 KCNH8 NAT16 ENTREP2 SEPTIN4 HS3ST4 TIAM2 LRRC4 RFPL1 FAM234B PSD2 SNX10 PMP2 FAM131B TAC1 ICAM5 WASF3 GABBR2 YJEFN3 TUBA8 ADGRB1 NRG3 SRRM4 CACNG2 RGS4 KLHL35 COL26A1 SH3GL3 SST FRRS1L CECR2 CA11 MAPK8IP2 TMEFF1 PCDHGA9 TCEAL7 FAM181B ANO4 CHST1 NR2E1 FSD1L XKR4 RTN4R MTMR7 CADM4 AGPAT4 DLX1 KLHL32 GRIA3 LANCL2 CNTNAP2 ENHO DMRTC1B DNM1 B3GNT4 STRIP2 SLITRK2 VSTM2L TMEM132B WNT10B KHDC1 CACNA1I TAFA5 KRT222 ST18 GPR158 PPM1E BRSK1 PAX7 SLCO1C1 DDX25 PPP4R4 CA10 GDI1 CACNB4 GRM2 OPRL1 RPE65 FAXC GRIA1 GALNTL6 PLCB1 TLN2 RAB3A SYT3 DUSP26 IQSEC3 THY1 WNT7A SLC32A1 ASIC4 ANO8 C2orf72 LRRN2 GDAP1L1 GABRG1 KLHL2 ABCC8 RELL2 OLFM1 GRM1 OSTN RGS6 CACNG7 PHF21B SYN3 SSTR1 GRM5 NCDN SLC9B2 ACBD7 RIMS1 SYT13 LY6G5C PCDHB10 NPTX1 ANKRD34A NRGN RIT2 MCF2L2 ZFR2 NOS1AP RTN4RL2 SULT4A1 CNTN1 LLGL1 GPR162 CACNB1 RTBDN SLCO1A2 DPYSL5 IFITM10 RAB40B KRTAP5-2 FAM163B MAST1 APBA1 CADM3 SORCS2 CLIP3 GRIN2C FKBP1B VWC2L BEX1 CHADL TMEM121 NXPH4 BIN1 ASIC1 PCDHGC5 CPNE9 AMER3 SLITRK4 CDH8 STRC DDN NAV3 MC4R EPOP PLPPR3 TMEM233 APC2 TMOD2 FABP7 CAMK2N1 ANKRD34C SMIM18 KCNK10 POPDC3 GPC5 KCNQ5 NETO1 JPH4 CACNA1G PGM2L1 HCN4 PPP1R16B BCAN CTNNA3 GPR62 CELSR2 KIF1A MCHR1 NGB NYAP2 KCNK9 GABRB3 CNNM1 GPRASP3 DCX CORO2B KCNS2 IGLON5 MLLT11 MMD2 CDK5R1 NBEA SLC1A3 RAPGEF4 PPP1R3F COLGALT2 TTYH2 RNF103-CHMP3 ANKS1B RTP5 SYN2 BDNF PPP2R2C DLGAP3 RIPPLY2 LRRC8B RPS6KL1 UBE2QL1 C2orf80 LRP1B POU3F2 POU3F3 DISP3 JPH3 MAPRE3 SOX1 MBP ASIC2 STX1A RNF208 GRIA4 GPR137C TRIM46 ITPKA SEZ6L2 ELFN2 IGSF11 NEU4 FSTL5 SLC8A3 SYT9 KCNB2 LGI3 SOHLH1 TECTA OLIG2 PCDHA1 FRMPD2 CNKSR2 PCDH15 TUBB4A PCDHA10 SMIM10L2B GRIA2 HECW1 NUDT11 IQCJ-SCHIP1 GABRA2 KCNMB4 SMIM13 PLEKHB1 DNM3 TRIM9 SLC24A2 SHISA7 METRN GAS7 PCP4L1 CXXC4 KCNH4 APLP1 CPNE4 DMRTC1 CDKL5 ATL1 SCN3B SYNDIG1 GLDN ASPDH ADCY8 CREG2 GPR37L1 CORT SOX21 SEMA5B KIF6 PSAT1 TREM2 HRK RBFOX3 TYRO3 ZIC3 ACP7 RPRML PAK5 SSTR2 HS3ST5 TMEFF2 SLC7A5 KCNT1 NELL2 MT3 KIAA0408 KIF21A LIX1 UNC13C ALDOC RASGEF1C AMZ1 BTBD17 SCN3A CCSAP SLC25A41 MYT1 RIMS2 NAP1L3 GPR12 PAX6 SVOP TMEM229A PCDH20 NACAD MAGEE1 DLGAP2 SYT17 EPHX4 MAP2 B3GALT1 GRIN1 COL20A1 HMGCLL1 KCNH7 SERTM1 CNP GABRA5 VAT1L SRGAP3 KHDRBS2 HS3ST2 LHFPL1 RIMS4 NALCN PCDH11X RALYL SLC4A3 ADAM23 CPT1C SNCA IBSP CYP46A1 CBARP FEZ1 LMTK3 S1PR5 NXPH3 AK5 CHN1 PIANP SYNJ1 SHISAL1 ACOT7 TMEM132E MAP1A LUZP2 ZIC2 ARC NPTX2 GJB6 TCEAL6 GPR75 RIMS3 CERS1 PPP1R17 PRKAR1B ABCG4 PCLO PCDH17 ST8SIA2 GNAZ GPR37 KCNIP1 SRPK2 HOMER1 RASGRF1 OPCML KLHL1 C1orf216 CSMD1 RNF112 DAGLA NSF GNAO1 PRRT3 LRP8 CNTFR CASKIN1 CRYM FAM135B DBX2 C11orf87 TMEM179 DIRAS1 FUT9 PACSIN1 SYN1 CRTAC1 CRMP1 PCDHA4 RGS7 RASGRP1 MAPT GPR22 BEX2 SLC24A4 NECAB1 SLC7A10 KCNIP4 DIRAS2 CRHR1 CLASP2 C4orf50 MAGEL2 FGF12 TAFA1 SGCZ KLRC3 MDGA2 GALNT15 CACNA2D3 NPTXR DOCK3 PAQR4 MEPE ILDR2

Column: 41598_2018_35506_MOESM7_ESM.xlsx-HPA-1437elevatedbrain_20171122-Ensembl
Caption: cancer gene census56 gene list; HPA, human protein atlas57 brain elevated gene set (File **S6**)  File S6
Genes (1411): SNAP25 NLGN2 SYT4 ARK2C ATP1A2 SNCA PCDHA4 KCNK10 NKAIN2 SPRN NDST3 DGKB GRIN2B GNG3 KCNJ9 HAPLN2 IGSF11 KIAA0513 DOC2A NXPH2 TMOD2 CPLX1 KCNQ2 SYT1 RNF208 STXBP1 ADAM11 CALHM1 NXPH3 VGF DISP3 ASIC4 PACSIN1 MMP24 NOVA2 B4GALNT4 SPRED3 AIFM3 OLIG1 YJEFN3 NKX6-2 KCND2 ETV1 CALY MGAT5B EFNB3 GRIK2 CNIH2 SLC1A3 TMEM132D SAMD14 C2orf72 RASGRF1 RGS8 CDH10 NRG3 PNMA5 PRR36 LINGO1 FAM107A NKX2-2 SCRG1 KCTD4 FAT3 TRIM46 ADCYAP1R1 SHC3 GABRA4 DRD5 WASF1 C1QL1 GRIN2C LRRTM1 PCDHGA9 NACAD SEZ6L2 ADGRV1 EIF4E1B CALN1 TMEM278 KCNAB2 CABP1 SLC9B2 SLC6A17 KHDRBS3 GALNT15 SLC1A2 GRM2 HMX1 NRXN3 DNER GOLGA7B PPFIA2 B3GALT1 TCEAL5 BRSK2 FRRS1L MAP1A NXPH1 CLVS1 PHACTR3 DOCK3 CDK5R1 KIAA0319 B4GALNT1 VSTM2A ADRA1B ADARB2 OLIG2 PAQR6 GJC2 CADM3 SSTR2 LINC02210-CRHR1 TMEM63C MAPRE3 FSCN1 DLGAP1 PADI2 FSTL5 ATRNL1 TRIL HS3ST4 NEUROD1 MC4R MAPK4 ZCCHC18 LHFPL1 CLASP2 KCNH3 LAMP5 CHRM3 NTNG2 SST RIT2 LRP8 CNTN5 CPT1C TMEM170B UNC79 PANX2 YWHAH RS1 ADAM22 AGBL4 OTX1 TMEM179 TMEM74 SLC39A12 ANOS1 CLEC2L KCNMB4 HOMER1 FGF14 CNTN3 PCDHGA1 DPYSL4 NUDT11 CORO2B OMG FSD1 NOS1AP CNDP1 ENTREP2 PNMA8B RGR HCN1 EGR4 CHI3L1 NCAM1 SLC7A5 CYP46A1 SLC4A8 MPPED1 SEPTIN3 SYBU ST18 SEPTIN4 SCN3B BTBD17 GAREM2 PAK3 GPM6B FOXO6 GABRG1 FAM81A CASKIN1 FAM171A2 KLHL2 SLC6A15 NBEA GABRA5 PRR18 RORB KLRC3 SRSF12 GPR62 TMEM151B OPRL1 APC POU3F2 CDH12 ARHGDIG PHF21B SYNPR MCHR2 NRIP3 RAPGEF4 KNDC1 SERPINI1 HEPACAM KCNH8 AGAP2 DLGAP2 OLR1 SLC17A7 GRM8 SNTG1 SOBP C2CD4C KCNG3 ZNF385D NPAS1 PAK5 KCNC2 CACNB4 KCNS1 GLDN CECR2 KCNIP4 ACSBG1 ANKS1B NRXN2 PPP1R3F SYT13 OPN4 PIANP TNFSF18 PIRT RIMS2 MOBP PTPRN ACBD7 PCDHB10 GPR37L1 ERC2 ELAVL3 DTNA SOX11 ATL1 SLC4A3 SMIM18 RGS4 ACSL6 KIF6 RGS11 GPR45 DMRTC1B ANKRD34A KIF21B SLC7A11 OPRK1 TRIM2 TCEAL7 LGI1 SOX10 JAKMIP2 FKBP1B SLC4A10 MGAT3 GAD2 PRR7 CLIP2 PLCB1 SLC30A3 MSANTD1 NPTXR RAB3B ASIC2 DAGLA STH CHRM1 LLGL1 CHRNA4 PGBD5 CACNG7 PCSK1 SEMA6B UNC13C EFR3B BEX5 HAPLN4 HBQ1 SHD GDI1 NYAP1 RAP1GAP TUBB2B NLGN3 SCRN1 MEPE FAM163B KCNIP1 SYNJ1 HECW1 LY6G5C CAMK2N1 RNF175 BCAN NMNAT2 TMIE TTC9B ELFN2 ATP6V1G2 PMP2 FGF12 CNR1 ZNF536 SPSB4 CHST10 MYT1L LRRC8B SLC45A1 LMTK3 CERS1 SH3GL3 LRRC3B LGI3 PCYT1B FREM3 TUBA8 ELOVL4 PAX7 TMEM144 MAGEE2 MYT1 ASPHD1 DBNDD1 DYNC1I1 CNKSR2 TRIM9 DLGAP3 MGAT4C CRLF1 MEGF11 SYN2 PPP1R17 FLRT1 TMEM198 PODXL2 GALNT17 GDAP1L1 RAB40B FRMD5 BRSK1 ZNF488 DOCK4 DLL3 NRXN1 NPAS4 GALNT13 PTPN5 PRKCZ CYRIA PCDHGA7 CLCN4 PEX5L NIM1K SLCO1A2 GRM4 GRIK4 HS3ST5 ANO8 TMEM132B ST8SIA5 SLC5A11 TMCC2 RGMA MAP6D1 PTPRR AMPH CHRM4 THY1 STMN2 JAKMIP3 CTXN1 NLGN1 SLIT1 EPHA5 KCNIP3 ALK SLC7A10 ZDHHC22 PURG CAMK2A ASPNAT CNTNAP1 C3orf80 TYRO3 TMEM132E TPPP FMN2 FOXG1 SEMA5B LRFN1 NEUROD2 CAMK2B GAL3ST3 ERMN UNC5A CSRNP3 FABP7 AKAP5 ZNF365 GPR88 PLPPR5 ARHGEF4 GRID1 LY6H PCDH17 TSPAN7 FEZ1 RPRM PCDHB9 DSCAML1 MYRF SLC17A6 SCN2A TMEM178B RXFP1 HAGHL GDAP1 PRLHR CABP7 CADM2 PLPPR3 LSAMP SMIM10L2B DIRAS2 GPR26 SLC6A7 SCG3 DGKI GAP43 BRINP3 UCHL1 CRHR1 SRCIN1 DNM3 ANK2 ADCY8 ANKRD34C SYT11 RIMS3 GABRB3 CELSR2 SLC12A5 ATOH7 PDXP SH3TC2 KLHL25 FAM131B RASGEF1A PTPRD LRRC4C ADGRB1 AK5 GRM7 ENC1 SNAP91 SLC35F3 TTLL7 CHST1 RALYL CHL1 FAM234B IL9 OPCML PCDH20 WNT7A HCN4 KISS1R KCNK12 CACNA1G PNMA3 L1CAM MTMR7 PTPRZ1 PDZD4 SLC6A11 MYRIP FAXC NDST4 ADD2 DBX2 TUBB3 GLP1R SCG2 CRYM SMIM43 CAMK2N2 SLITRK4 CPLX2 NTRK3 GRIN2D EPHB6 SLC1A6 PSD RGS20 APBA2 NELL2 INA MAP2 ST8SIA2 ADAP1 SNX22 PRMT8 CTXN2 TMEM121B LHFPL3 CLDN11 BCAS1 CDK5R2 FAM133A BHLHE22 ADGRA1 CORT KCNQ5 ARSF CLIP3 PDE1B GPR22 DCLK1 RNF182 SHANK1 TAFA5 DUSP8 FXYD7 SCHIP1 RFTN2 CHST8 PNMA6A AJM1 CCDC184 CXXC4 CHADL CMTM5 C1orf216 GPR21 CA11 TLCD3B LANCL2 DLEU7 CASTOR2 SULT4A1 DRD1 INSYN2B CRTAC1 KIRREL3 BDNF CHRNB2 DNAJC6 DPYSL5 ANO4 MLC1 CCDC177 SOX8 DCX HES6 KLHL32 SLC2A13 SORCS1 SEZ6L ATCAY DSCAM POU3F3 B3GNT4 GRIA4 RNF157 CSMD1 ABCA2 DGKG IL1RAPL1 FGFBP3 P2RX6 RND1 SYT7 CREG2 CACNB1 LRRC4 HPCAL4 SCN8A TMEM235 KCTD17 SLC24A4 DGCR6 GNAZ MICU3 NEXMIF GFAP SYT5 GRIN1 RBFOX1 RTN4R SLC25A22 ACOT7 GABRA1 UNC80 KCNA1 FBLL1 CADPS KBTBD11 KIAA0408 ANKRD24 FAM241B KIAA1549L MMD2 PTPRN2 OR2L13 SMIM17 RAB39B KCNS2 ABCG4 NCDN GALNT8 SRPK2 NECAB2 RHBDL3 FAM135B UBE2QL1 SOX2 RGS7 KCNH5 CPNE5 LRRTM4 REEP1 KIF5C FAM131C KRTAP5-2 KCNT1 KLHL35 LHX2 ACP7 LRRN2 STRIP2 CLVS2 CHN1 TMEM169 SMIM13 AMER2 TTBK1 ROBO2 CDH4 AGT LRRN1 PPP2R2B SNX10 PCP4L1 TMEM35A AQP4 RASGEF1C SRGAP3 IGSF21 CACNA2D3 PCDHGB6 SHISA4 LRRN3 GPR150 NAP1L5 OSBPL6 SAPCD2 CARNS1 LMTK1 ZMAT4 BRINP1 MAST1 SVOP EXTL1 SCN2B EEF1A2 CDH9 TAFA1 TMEM178A CRACDL CELF4 DRP2 TMEM240 SORCS2 GRIN2A STMN3 NPTX1 BSN CHD5 SATB2 C10orf105 PCDHA11 GPR162 SYN1 IL17D LRIT2 ARFGEF3 GAS7 CCDC85A ANKRD13B PRKACB PNMA8A KCNV1 SYT16 IGLON5 NNAT NSG2 APC2 CNP GABBR1 HRK SBK1 MAGI2 LIX1 TMPRSS5 CCSAP LRRC55 SNPH C11orf87 ASIC1 PCDH15 KCNH4 WASF3 RPH3A SNX32 PNMA2 ERICH3 SGTB VAX2 TMEM121 MAPT NDRG4 SMOX BASP1 GRIA3 FEZF2 DRAXIN ARNT2 PDE2A FAM181B GPR37 SGIP1 RIMS4 KCNA2 KCTD8 DCC CACNA1E LRRC7 B4GAT1 SHISA7 MAP1B NAPB TMEM59L KIF3C GABRG2 LRP4 GLT1D1 PSAT1 NPTX2 GABRB1 TAC1 LRRC4B UGT8 MPP2 CNIH3 VSNL1 NLGN4X APLNR GPRIN1 PLEKHB1 RSPO2 DDN MSI1 SMOC1 CCK HHIPL1 FUT9 RTN4RL1 RUNDC3A PROKR2 TUBB4A ANLN IFITM10 PCDHGB1 AP3B2 LMO3 RTBDN GPR3 RHBDL1 RCOR2 SHISAL1 KCNF1 GALNT9 GABRB2 SLC24A2 MYO16 TMEM229A CLSTN2 CAMK1G APBA1 SHC4 RAB39A MAP3K10 GABRD KCNJ3 TAGLN3 PAQR4 NAV3 PSD2 EPHA4 ETNPPL FAM184B NEGR1 KALRN PABPC1L2A BIN1 NOG ST8SIA3 AJAP1 KCNN3 CNTNAP2 C4orf50 DACH2 RGS6 ATP1A3 NAP1L2 CRMP1 ZIC1 COL20A1 DOK6 SRRM4 SYNDIG1 SV2B OR14I1 SLC32A1 ADORA1 PPFIA4 SOX21 SLITRK5 BEGAIN ILDR2 ASCL1 SV2C PCDH11Y IGDCC3 MED12L CRB2 YPEL4 C2orf80 VSTM2L GPM6A GRIK3 SHISA9 TUBB2A PCDHA5 PSD3 CACNG5 WSCD1 MTCL3 RBFOX3 PCDH8 NKAIN1 SYT15B DIPK1C ARC KIF1A KCNH7 RPE65 POU3F4 GNAO1 SYN3 STMN4 SEC61A2 AMER3 HAP1 ARPP21 CACNG3 NUAK1 DLG2 PCDHGA3 PPM1E VXN GPRC5B SERTM1 PCDHGC4 TMEM244 RASGRF2 SGCZ KCNK4 IBSP S1PR5 ZIC3 LRRTM2 FNDC9 APLP1 OLFM1 PRKAR1B LRRC24 RAB3A ADGRL3 KRT222 SCN1A PRKCE SMIM10L2A GPR19 PHYHIPL GPR137C ATP1B2 RPS6KL1 ICAM5 CPNE6 ELAVL4 NAP1L3 GALNTL6 GRIK5 SHTN1 AGPAT4 TMEFF1 PCDHGC3 KIF5A FRMPD3 C1QTNF4 DMRTC1 FSD1L KHDC1 RIPPLY2 KCNK9 RIMKLA OPRD1 SGSM1 CSPG5 CDH18 CACNG4 GJB6 TMEM145 GRIK1 FAM216A DPF1 TMEM266 NCAN GPR75 KCNN1 KCTD16 BEX2 TENM2 GDA GSG1L2 RESP18 NTM NTSR2 MMP17 ANKRD63 OLFM3 CAMK4 KLRC2 XKR7 C10orf90 KCNJ6 JAKMIP1 ATP2B3 CACNG8 PLPPR4 NTNG1 HTR5A SH2D5 SCG5 CRH METRN ENO2 SYT2 INSYN1 GPR83 OTUD7A GRM1 RAB3C PSRC1 PCLO UNC5D MRO RTN4RL2 SOHLH1 POPDC3 CX3CR1 RNFT2 LZTS3 LHX5 SPOCK1 BMERB1 RTN1 LRTM2 GNG4 NRGN PACC1 CACNG2 LRRTM3 CARMIL3 MAGED4B MANEAL SH3GL2 FBXO41 DNM1 FAM222A MAGEL2 HEPN1 PLP1 PAX6 NIPA1 DPP6 ROM1 TMEM196 RASL10A OSTN ATP8A2 JPH3 GPR158 PNMA6F ZIC5 KCNA4 SPHKAP GAD1 MEGF10 HTR2A HES5 SOX1 SLC9A6 NELL1 ZIC2 GRM5 TMEM233 CNNM1 GRM3 HSD11B1L GNG13 ZNF804A PRRT1 CNTNAP5 MAG INSYN2A GSG1L C1QL3 GLRB LARP6 SCN3A STRC ACTL6B APBB3 GLRA3 NAT16 BRINP2 INSM2 FSTL4 MCHR1 KSR2 GRIN3A GDPD1 SALL3 MLLT11 STAC2 MATK TMEM130 FAM181A PCDHA6 LRP1B AMZ1 WNT10B KIF21A BEX1 DKK3 PPP1R16B NPY ABAT PHYHIP CDKL5 GPR12 DOK5 NETO1 CACNA1B RNF103-CHMP3 NALF1 CAMK1D LYPD1 REEP2 SLC10A4 CX3CL1 PNCK SFXN5 PCSK1N CA10 NOL4 TREM2 TSPAN5 TTYH2 GPR6 GPC5 SYP ITPKA TVP23A RFPL1 SPTBN2 KCNH1 PALM S100B STXBP5L KLHL1 FMNL2 GRIA1 PRKCB UNC13A NMB SYT9 ENHO B3GAT2 FAIM2 CRB1 CUX2 MCF2 ASPHD2 ATP2B2 NEFM PCDHA7 NYAP2 FA2H NFASC SLITRK1 ADAM23 KCNIP2 PHACTR1 MAP6 CDH22 NICOL1 HCN2 SLC35F1 NRN1 PLPPR1 PDYN CPNE4 PCDHA1 EPHX4 MAS1 CBLN4 SLC22A17 SLC25A48 PPP2R2C MT3 NKAIN4 ST6GAL2 NCS1 RLBP1 MCF2L2 SLC8A2 OPALIN SHANK2 LRFN2 RND2 MDGA2 ASPDH CAP2 TNR GABBR2 WDR17 LOC102724560 NRCAM CEND1 CAMKK1 CACNA1A CLEC19A CPNE9 RELL2 FJX1 PRKCG NWD1 PCDHGC5 MBP MMP16 LHFPL4 ADCYAP1 SYT17 DLX1 CCKBR EDIL3 SLITRK3 KHDRBS2 VSTM2B PCDH10 COLGALT2 CTNNA2 EPHB1 CBLN2 NGEF JPH4 CNTN2 TIAM2 NTRK2 EFNA4-EFNA3 SYT6 FBXL16 TECTA TLN2 NR2E1 RAB26 ALDOC ZIC4 PCDH19 TMEFF2 CACNA1I FGF1 CBARP CTNNA3 ELFN1 RAB33A HMGCLL1 SLC25A41 FRMPD4 SEZ6 NXPH4 RANBP3L BAALC DLG4 POU6F2 TPBGL MAP7D2 CDH20 HEY1 CNTNAP4 SEC14L5 HPCA TBR1 DISP2 PTPRT ISLR2 TPH2 PHF24 PRRG3 WDR7 BAIAP3 RIMS1 VWC2L SLC39A10 MAPK10 CA14 DCLK2 TAFA2 ELMOD1 FBXO2 IQSEC3 GPR173 NOVA1 RAB6B PGM2L1 NCAM2 BEST3 PCDH11X GDF1 ADGRL1 DDX25 P2RY12 ZIM2 SV2A BEND6 CADM4 CGREF1 GPR52 CSMD3 GABRA2 CELF5 MYH15 SYNGR3 ABCC8 NPY2R SLC25A18 ADCY2 XKR4 SLC7A14 RASGRP1 PABPC1L2B SCRT1 GABRQ TMEM200C FAM167A CAMKV NEUROD6 PCDHGA10 TRPC5 SCD5 SPTBN4 HS3ST2 RASSF2 RAB11FIP4 GABRA3 KCNJ10 GJD2 SERP2 SRRM3 HS6ST3 PLXNB3 HRH3 EHD3 NWD2 TRIM67 CTNND2 KCNQ3 TCEAL2 NEFL TMEM151A PNOC C1QL2 CSMD2 CELSR3 PCDH9 CLSTN3 CDH7 HSPA12A STX1A VAX1 ASTN1 RPRML SSTR1 ADGRB3 PCSK2 SLITRK2 FAM171B COL9A3 RNF112 ELAVL2 MAPK8IP1 PRRT3 PLEKHH1 STOX2 AKAP6 MAPK8IP2 SYT3 GALR1 RHPN1 CNRIP1 KCNC1 CDH8 GPR61 RTP1 OLFM2 ADCY1 STX1B NSF HTR1A SCAMP5 NRSN2 LUZP2 SLCO1C1 GLRA2 DPP10 PPP4R4 PRRT2 MKRN3 HIPK4 KCTD2 CHRM5 GRIA2 FRMPD2 NPAS3 SNCB CNTFR PLPP4 ADGRB2 GPR85 TMEM132A EMX1 SLC8A3 HTR3B DNAJC18 KLK6 B3GAT1 NRSN1 DIRAS1 SORCS3 RFX4 NGB MARCHF4 KCNB2 IQSEC2 FAM169A STUM RTP5 KIF3A DUSP26 KCNJ4 RGS7BP NALCN NECAB1 SPOCK2 TTYH1 HTR2C PPFIA3 B3GALT2 CNTN1 EPOP TLL2 MRAP2 NEU4 GPRASP3 COL26A1 ZFR2 VAT1L KCNB1 CELF3 SLC6A1 KCNE5 MAGEE1 PCDHA10
